Paper: PMC10993458
Source: Rummagene, which extracts columns of genes from supplementary tables. Genes are given as human symbols even where the study used another organism, and not in the table's order.

Column: 12864_2024_10133_MOESM6_ESM.xlsx-Table_S6-Unnamed_1
Genes (88): TRAP1, TLK2, WDR3, NIPAL1, IMPDH2, CDK6, SPOUT1, VPS18, GCLM, HPS5, PSMB1, RGL1, PAF1, STAG2, UBR4, FIG4, PIK3C2A, PPFIBP2, BCAS3, RYR2, PEX6, CDH23, AGK, IFT140, USP5, LAMA2, TAMALIN, CC2D1A, RTN4IP1, DUS3L, MRPL45, EXOSC5, SNX17, CCZ1, NUP85, RPIA, CNOT2, VPS16, MCM3, ANOS1, STX18, NGLY1, FAM91A1, SUPV3L1, NPEPL1, ATP6V1E1, GTF2E2, EEF2KMT, BBS1, HUS1, RPN2, CLCN7, MNAT1, HDLBP, RGP1, ELP1, PRPF40A, BMP2, METTL17, TTLL12, SMG8, TCF25, ATPSCKMT, HELQ, HSD17B4, VAC14, FAIM, TXNDC15, PRPF8, TRAK2, ABCB8, ATP6AP2, EXOC7, AKAP17A, MRPS31, TMEM70, DYNC1H1, SOS1, CRB2, EXO1, RPP25L, OTUB1, ASCC1, RRP9, SLU7, OPLAH, MDN1, MON2
